Gene lists read by software from the paper's tables and supplementary files (Rummagene). Names were converted to human gene symbols, whatever the organism studied; row order is not kept.

Genes (709): AARS2, ABCB10, ABCB8, ABCF1, ABCF2, ACAA1, ACAA2, ACADM, ACADS, ACADVL, ACAT1, ACIN1, ACLY, ACO2, ACOT7, ACTL6A, ADAR, AFG2B, AFG3L2, AHCY, AHNAK, AIFM1, AIMP2, AK2, AK4, ALDH18A1, ALDH1B1, ALDH4A1, ALDH6A1, ALDOA, ALYREF, ANAPC1, AP3B1, APOO, APOOL, ARL6IP4, ARMC1, ARMCX3, ATAD3A, ATAD3B, ATP1A1, ATP5F1A, ATP5F1B, ATP5F1C, ATP5ME, ATP5MF, ATP5MG, ATP5PD, ATP5PO, ATP6V1A, ATP6V1B2, ATXN2, ATXN2L, BAX, BCKDHA, BCKDK, BCS1L, BMP2K, BOLA2B, BUB3, C11orf98, C1QBP, C1orf35, CAD, CANX, CAPZA1, CCDC51, CCT2, CCT3, CCT4, CCT5, CCT6A, CCT7, CCT8, CDC42EP1, CDK1, CEPT1, CFL1, CHCHD1, CHCHD3, CHD1L, CHRAC1, CKB, CLIC1, CLN6, CLNS1A, CLPB, CLPX, CLTC, COLGALT1, COPA, COPB1, COPE, COPG1, COX4I1, COX5A, COX5B, COX6B1, COX7A2, COXFA4, CPSF6, CRKL, CS, CTPS1, CYB5R3, CYC1, CYRIB, DAP3, DARS1, DBN1, DCTN1, DCTN2, DDOST, DDX1, DDX17, DDX20, DDX39B, DDX3X, DDX42, DDX46, DDX50, DECR1, DHX15, DHX30, DHX9, DIS3, DLST, DNAJA3, DNAJC11, DNAJC19, DNM1L, DPYSL2, DTYMK, DYNC1H1, EBAG9, ECHS1, ECI2, EDC4, EEF1B2, EEF1D, EEF1G, EEF2, EFTUD2, EHD1, EHHADH, EIF3A, EIF4A1, EIF4A2, EIF4ENIF1, EIF4G1, EIF4G2, EIF5B, ELF1, ELMO2, EMC4, ENDOG, ENO1, EPB41, EPRS1, ERP29, ESYT1, ETF1, ETFA, ETFB, EXOC7, FARSA, FARSB, FASN, FDXR, FH, FKBP4, FKBP8, FLNA, FLNB, FLNC, FLOT1, FLOT2, FOXRED1, FRG1, FRYL, FSCN1, FUBP1, FUS, GADD45GIP1, GANAB, GAPDH, GAPVD1, GART, GCAT, GCDH, GCN1, GDI2, GFER, GFM1, GLUL, GMPS, GPATCH1, GPD2, GTF2I, GTF3C3, GTF3C5, GTSE1, H1-10, H4C8, HADH, HADHA, HADHB, HAX1, HDLBP, HEATR3, HINT2, HK1, HNRNPA2B1, HNRNPC, HNRNPD, HNRNPK, HNRNPL, HNRNPM, HNRNPU, HNRNPUL2, HOMER1, HP1BP3, HSD17B10, HSD17B12, HSD17B4, HSD17B8, HSP90AA1, HSP90AB1, HSP90B1, HSPA1A, HSPA4, HSPA5, HSPA8, HSPA9, HSPB1, HSPD1, HSPE1, HSPH1, HTRA2, HUWE1, HYOU1, IARS1, IARS2, IDH3A, IDH3B, IGF2BP2, ILF3, IMMP2L, IMMT, IMPDH2, IPO4, JPT2, KARS1, KDM1A, KGD4, KHSRP, KIAA1143, KIF2A, KIF4A, KLC1, KPNA2, KPNB1, KRT1, KRT10, KRT5, KRT9, LAP3, LARP1, LARS1, LARS2, LASP1, LETM1, LIG3, LONP1, LRPPRC, LRRC47, LUC7L2, LUC7L3, MACF1, MAIP1, MAP4, MAPK1, MARS1, MAT2A, MCCC1, MCCC2, MCM2, MCM3, MCM4, MCM5, MCM6, MCM7, MDH1, MDH2, MFAP1, MFN1, MFN2, MIA3, MIF, MIX23, MLEC, MRM2, MRPL11, MRPL12, MRPL13, MRPL14, MRPL15, MRPL17, MRPL18, MRPL2, MRPL20, MRPL22, MRPL23, MRPL24, MRPL27, MRPL28, MRPL34, MRPL37, MRPL39, MRPL4, MRPL41, MRPL45, MRPL47, MRPL48, MRPL49, MRPL50, MRPL51, MRPL55, MRPL57, MRPL9, MRPS10, MRPS11, MRPS14, MRPS15, MRPS18B, MRPS21, MRPS22, MRPS23, MRPS27, MRPS28, MRPS31, MRPS34, MRPS35, MRPS9, MSH2, MSH6, MSN, MT-CO2, MTA2, MTFR1L, MTHFD1, MTHFD1L, MTHFD2, MTREX, MVD, MYH10, NCAPH, NCBP1, NCLN, NDUFA10, NDUFA12, NDUFA13, NDUFA2, NDUFA5, NDUFA7, NDUFA8, NDUFA9, NDUFAF2, NDUFB1, NDUFB10, NDUFB4, NDUFB6, NDUFS1, NDUFS2, NDUFS3, NDUFS7, NDUFV2, NECAP2, NFS1, NIPSNAP1, NNT, NONO, NOP10, NOP56, NOP58, NPEPPS, NPM1, NSDHL, NSF, NSUN2, NUCLEOLIN, NUMA1, OAT, OCIAD1, OGDH, OPA1, OSBPL11, OXCT1, P4HB, PA2G4, PABPC1, PABPC4, PABPN1, PAFAH1B3, PAICS, PAK2, PAM16, PARK7, PARP1, PARP2, PC, PCBP1, PCCA, PCCB, PCK2, PCM1, PCMT1, PCNA, PDCD5, PDCD6IP, PDE12, PDHA1, PDHB, PDIA3, PDIA4, PDIA6, PDK1, PFKM, PFN1, PGAM5, PGD, PHB1, PHB2, PHGDH, PITRM1, PKM, PLIN3, PMPCB, PNPT1, POLDIP3, POLR1C, POLR1D, POLR2E, POP4, PPIA, PPIG, PPM1F, PPOX, PPP1CA, PPP1R7, PRDX1, PRDX2, PRDX3, PRDX5, PRDX6, PRKCSH, PRKDC, PRMT5, PRPF38A, PRPF40A, PRPF8, PRRC2A, PSMA1, PSMA5, PSMA6, PSMC1, PSMC3, PSMC5, PSMC6, PSMD2, PSMD5, PSMD6, PSME3, PTBP1, PTCD3, PTGES2, PTPN1, PUF60, PUM1, PYCR1, PYCR2, QARS1, RAB10, RAB14, RAB1A, RAB5A, RAB5C, RAB7A, RABL6, RACK1, RAN, RANBP1, RARS1, RBBP4, RBBP6, RBM27, RBM3, RBM39, RBM4, RBM7, RCC1L, RCC2, RHOT1, RHOT2, RMDN1, RO60, RPA3, RPL10, RPL10A, RPL11, RPL12, RPL13, RPL14, RPL15, RPL17, RPL18, RPL19, RPL21, RPL22, RPL23, RPL23A, RPL24, RPL27A, RPL3, RPL30, RPL32, RPL35A, RPL36, RPL37A, RPL38, RPL4, RPL5, RPL6, RPL7, RPL7A, RPLP1, RPN1, RPN2, RPRD1A, RPS14, RPS15A, RPS16, RPS19, RPS20, RPS21, RPS23, RPS24, RPS25, RPS29, RPS3, RPS3A, RPS4X, RPS6, RPS7, RPS8, RPS9, RPSA, RRBP1, RSL1D1, RSRC1, RTCB, RTF1, RUVBL1, RUVBL2, SAFB, SAMM50, SAP30BP, SARNP, SART3, SCAMP3, SCCPDH, SCO1, SCP2, SDF2L1, SDHA, SEC22B, SEPTIN2, SEPTIN7, SEPTIN9, SERPINH1, SF1, SF3A1, SF3A3, SF3B1, SF3B2, SF3B3, SFXN1, SFXN2, SHMT2, SIRT2, SLC12A2, SLC25A10, SLC25A11, SLC25A12, SLC25A13, SLC25A24, SLC25A3, SLC25A46, SLC25A5, SLC25A6, SLC2A1, SLC30A9, SMC2, SMN2, SNAP29, SND1, SNRNP200, SNRNP27, SNRPA, SNRPD3, SNRPE, SNX1, SNX2, SON, SPG7, SPTBN1, SREK1, SRM, SRRM2, SRRT, SRSF10, SRSF11, SRSF2, SRSF3, SRSF4, SRSF5, SRSF7, SSB, SSRP1, STIP1, STMN1, STOM, STOML2, STT3B, SUB1, SUCLG2, SUPT16H, SUPT5H, SUPV3L1, SYNCRIP, TALDO1, TARS2, TBCA, TCOF1, TCP1, TFB1M, TFIP11, TFRC, THOC1, THRAP3, TIMM10, TIMM10B, TIMM13, TIMM29, TIMM44, TIMM50, TIMM8A, TKT, TLN1, TMEM109, TNPO1, TOMM20, TOMM22, TOMM40, TOMM70, TOP1MT, TPD52, TPD52L2, TRA2A, TRA2B, TRAP1, TRIM28, TRMT1, TSFM, TTLL12, TUBA1C, TUBB, TUBB6, TUFM, TXNL1, UBA1, UBR5, UBXN1, UGGT1, UQCRB, UQCRC1, UQCRC2, UQCRQ, VARS1, VCP, VDAC1, VDAC2, VDAC3, VIM, VPS35, VWA8, WARS1, WASF2, WDR77, XRCC5, XRCC6, XRN2, YARS1, YARS2, YJU2, YME1L1, ZC3HAV1, ZNRD2, ZPR1
Column: elife-67624-fig4-data1.xlsx-Rescue_vs_OCIAD1sgRNA_2-Genes
Caption: with wildtype OCIAD1 and analyzed the eluates by label-free quantitative mass spectrometry (Figure 4A, **Figure 4—source data 1**)  Output of the limma statistical analysis of the OCIAD1 interactome in K562 OCIAD1 knockdown cells and K562 OCIAD1 knockdown cells rescued with wildtype OCIAD1

Genes (714): AARS2, ABCB10, ABCB8, ABCF1, ABCF2, ACAA1, ACAA2, ACADM, ACADS, ACADVL, ACAT1, ACIN1, ACLY, ACO2, ACOT7, ACP1, ACTL6A, ADAR, AFG2B, AFG3L2, AHCY, AHNAK, AIFM1, AK2, AK4, ALDH18A1, ALDH1B1, ALDH4A1, ALDH6A1, ALDOA, ALYREF, ANAPC1, AP3B1, APOO, APOOL, ARL6IP4, ARMC1, ARMCX3, ATAD3A, ATAD3B, ATP2A2, ATP5F1A, ATP5F1B, ATP5F1C, ATP5ME, ATP5MF, ATP5MG, ATP5PD, ATP5PO, ATP6V1A, ATP6V1B2, ATXN2, ATXN2L, BAX, BCKDHA, BCKDK, BCS1L, BMP2K, BOLA2B, BUB3, C11orf98, C1QBP, C1orf35, CAD, CANX, CAPZA1, CARM1, CCDC51, CCT2, CCT3, CCT4, CCT5, CCT6A, CCT7, CCT8, CDC42EP1, CDK1, CEPT1, CFL1, CHCHD1, CHCHD3, CHD1L, CHD4, CHRAC1, CKB, CLIC1, CLN6, CLNS1A, CLPB, CLPX, CLTC, COA7, COLGALT1, COPA, COPB1, COPE, COPG1, COX4I1, COX5A, COX5B, COX6B1, COX7A2, COXFA4, CPSF6, CRKL, CS, CTPS1, CYB5R3, CYC1, CYRIB, DAP3, DARS1, DBN1, DDOST, DDX1, DDX17, DDX20, DDX21, DDX23, DDX28, DDX39B, DDX3X, DDX42, DDX46, DDX5, DDX50, DECR1, DHX30, DHX9, DIS3, DLST, DNAJA3, DNAJC11, DNAJC19, DNM1L, DPYSL2, DTYMK, DYNC1H1, EBAG9, ECHS1, ECI2, EDC4, EEF1B2, EEF1D, EEF1G, EEF2, EFTUD2, EHD1, EIF3A, EIF4A2, EIF4ENIF1, EIF4G1, EIF4G2, ELF1, EMC4, ENDOG, ENO1, EPB41, EPRS1, ERP29, ESYT1, ETF1, ETFA, ETFB, EXOC7, EXOSC9, FARSA, FARSB, FASN, FDXR, FEN1, FH, FIP1L1, FKBP1A, FKBP4, FKBP8, FLNB, FLNC, FLOT1, FLOT2, FOXRED1, FRYL, FSCN1, FUBP1, FUS, GADD45GIP1, GANAB, GAPDH, GAPVD1, GART, GCAT, GCDH, GCN1, GDI2, GFER, GFM1, GLUL, GMPS, GPATCH1, GPD2, GSTP1, GTF2I, GTF3C3, GTF3C5, H1-10, H4C8, HADH, HADHA, HADHB, HAX1, HEATR3, HINT2, HK1, HNRNPA2B1, HNRNPC, HNRNPD, HNRNPK, HNRNPL, HNRNPM, HNRNPU, HNRNPUL2, HOMER1, HP1BP3, HSD17B10, HSD17B12, HSD17B4, HSD17B8, HSP90AA1, HSP90AB1, HSP90B1, HSPA1A, HSPA4, HSPA5, HSPA8, HSPA9, HSPB1, HSPD1, HSPE1, HTRA2, HUWE1, HYOU1, IARS1, IARS2, IDH3A, IDH3B, IGF2BP2, ILF3, IMMP2L, IMMT, IMPDH2, IPO4, JPT2, KARS1, KGD4, KHSRP, KIAA1143, KIF2A, KIF4A, KLC1, KPNB1, KRT1, KRT10, KRT5, KRT9, LAP3, LARP1, LARS1, LARS2, LASP1, LETM1, LMNB1, LONP1, LRPPRC, LRRC47, LUC7L2, LUC7L3, MACF1, MAIP1, MAP4, MAPK1, MARS1, MAT2A, MCCC1, MCCC2, MCL1, MCM2, MCM3, MCM4, MCM5, MCM6, MCM7, MDH1, MDH2, MFAP1, MFN1, MFN2, MGST1, MIF, MIX23, MLEC, MRM2, MRPL11, MRPL12, MRPL13, MRPL14, MRPL15, MRPL17, MRPL18, MRPL2, MRPL20, MRPL22, MRPL23, MRPL24, MRPL27, MRPL28, MRPL34, MRPL37, MRPL39, MRPL4, MRPL41, MRPL45, MRPL47, MRPL48, MRPL49, MRPL50, MRPL51, MRPL55, MRPL57, MRPL9, MRPS10, MRPS11, MRPS14, MRPS15, MRPS18B, MRPS21, MRPS22, MRPS23, MRPS27, MRPS28, MRPS31, MRPS34, MRPS35, MRPS9, MSH2, MSH6, MSN, MT-CO2, MTA2, MTFR1L, MTHFD1, MTHFD1L, MTHFD2, MTREX, MVD, MYH10, NCBP1, NCLN, NDUFA10, NDUFA12, NDUFA13, NDUFA2, NDUFA5, NDUFA7, NDUFA8, NDUFA9, NDUFAF2, NDUFB1, NDUFB10, NDUFB4, NDUFB6, NDUFS1, NDUFS2, NDUFS3, NDUFS7, NDUFV2, NECAP2, NFS1, NIPSNAP1, NNT, NONO, NOP10, NOP56, NOP58, NPEPPS, NPM1, NSDHL, NSF, NSUN2, NUCLEOLIN, NUMA1, OAT, OCIAD1, OGDH, OPA1, OSBPL11, OXCT1, P4HA1, P4HB, PA2G4, PABPC1, PABPC4, PABPN1, PAFAH1B3, PAICS, PAM16, PARK7, PARP1, PARP2, PC, PCBP1, PCCA, PCCB, PCK2, PCM1, PCMT1, PCNA, PDCD5, PDCD6IP, PDE12, PDHA1, PDHB, PDIA3, PDIA4, PDIA6, PDK1, PFKM, PFN1, PGAM5, PGD, PHB1, PHB2, PHGDH, PITRM1, PKM, PLIN3, PMPCB, PNPT1, POLDIP3, POLR1C, POLR1D, POLR2E, PPIA, PPIG, PPM1F, PPOX, PPP1CA, PPP1R7, PPP2R1A, PRDX1, PRDX2, PRDX3, PRDX5, PRDX6, PRKCSH, PRKDC, PRMT5, PRPF31, PRPF38A, PRPF40A, PRPF8, PRRC2A, PSMA1, PSMA5, PSMA6, PSMC1, PSMC3, PSMC5, PSMC6, PSMD2, PSMD5, PSMD6, PSME3, PTBP1, PTCD3, PTGES2, PTPN1, PUF60, PYCR1, PYCR2, QARS1, RAB10, RAB14, RAB1A, RAB5A, RAB5C, RAB7A, RABL6, RAN, RANBP1, RARS1, RARS2, RBBP4, RBBP6, RBM27, RBM3, RBM39, RBM4, RBM7, RCC1L, RCC2, RFC4, RHOT1, RHOT2, RMDN1, RO60, RPA3, RPL10, RPL10A, RPL11, RPL12, RPL13, RPL14, RPL15, RPL17, RPL18, RPL19, RPL21, RPL22, RPL23, RPL23A, RPL24, RPL27A, RPL3, RPL32, RPL35A, RPL36, RPL37A, RPL38, RPL4, RPL5, RPL6, RPL7, RPL7A, RPLP1, RPN1, RPN2, RPRD1A, RPS14, RPS15A, RPS16, RPS19, RPS20, RPS21, RPS23, RPS24, RPS25, RPS29, RPS3, RPS3A, RPS4X, RPS6, RPS7, RPS8, RPS9, RPSA, RRBP1, RSL1D1, RSRC1, RTCB, RTF1, RUVBL1, RUVBL2, SAFB, SAMM50, SAP30BP, SARNP, SART1, SART3, SCAMP3, SCCPDH, SCFD1, SCO1, SCP2, SDF2L1, SDHA, SEC22B, SEPTIN2, SEPTIN7, SERPINH1, SF1, SF3A1, SF3A3, SF3B1, SF3B2, SF3B3, SFXN1, SFXN2, SHMT2, SIRT2, SLC12A2, SLC25A10, SLC25A11, SLC25A12, SLC25A13, SLC25A24, SLC25A3, SLC25A46, SLC25A5, SLC25A6, SLC2A1, SLC30A9, SMC2, SMN2, SNAP29, SND1, SNRNP200, SNRNP27, SNRPA, SNRPD3, SNRPE, SNW1, SNX1, SNX2, SON, SPG7, SPTBN1, SREK1, SRM, SRRM2, SRRT, SRSF10, SRSF11, SRSF2, SRSF3, SRSF4, SRSF5, SRSF7, SSB, SSRP1, STIP1, STMN1, STOM, STOML2, STT3B, SUB1, SUCLG2, SUPT16H, SUPT5H, SUPV3L1, SYNCRIP, TAF1, TAF15, TALDO1, TARS2, TBCA, TCOF1, TCP1, TFB1M, TFIP11, TFRC, THOC1, THRAP3, TIMM10, TIMM10B, TIMM13, TIMM29, TIMM44, TIMM50, TIMM8A, TKT, TLN1, TMEM109, TNPO1, TOMM20, TOMM22, TOMM40, TOMM70, TOP1MT, TPD52, TPD52L2, TRA2A, TRA2B, TRAP1, TRIM28, TRMT1, TSFM, TTLL12, TUBA1C, TUBB, TUBB6, TUFM, TXNL1, U2SURP, UBA1, UBR5, UBXN1, UGGT1, UQCRB, UQCRC1, UQCRC2, UQCRQ, USP5, VARS1, VASP, VCP, VDAC1, VDAC2, VDAC3, VIM, VPS35, VWA8, WDR77, XRCC1, XRCC5, XRCC6, XRN2, YARS1, YARS2, YJU2, YME1L1, ZC3HAV1, ZCCHC8, ZNRD2, ZPR1
Column: elife-67624-fig5-data1.xlsx-WT_rescue_vs_F102A_rescue-Genes
Caption: catalytic CIII2 subunits, in cells rescued with wildtype OCIAD1 versus OCIAD1 F102A Figure 5C (**Figure 5—source data 1**)  Output of the limma statistical analysis of the ovarian carcinoma immunoreactive antigen domain-containing protein 1 (OCIAD1) interactome in K562 OCIAD1 knockdown cells rescued with wildtype OCIAD1 or the OCIAD1 F102A mutant

Paper: PMC8154037
